Paper: PMC7326699
Source: Rummagene, which extracts columns of genes from supplementary tables. Genes are given as human symbols even where the study used another organism, and not in the table's order.

Column: 41375_2020_742_MOESM1_ESM.docx-1-Gene
Caption: we assembled eight data sets totaling 2447 patients annotated with OS and PFS (Table **1**)  Supplemental Text
Genes (9): AURKB, BIRC5, CCNA2, CHEK1, EZH2, MCM2, MCM4, TYMS, ZWINT
